Gene lists read by software from the paper's tables and supplementary files (Rummagene). Names were converted to human gene symbols, whatever the organism studied; row order is not kept.

Genes (5): APOB, SOX11, QSOX2, MC4R, FGD5
Column: fgene-16-1635378.nxml-TABLE_2-Gene

Genes (6): YBX3, HMGCR, P2RY2, PAN2, ACACB, TPCN1
Column: fgene-16-1635378.nxml-TABLE_3-Gene

Genes (13): TAS2R20, MMAB, GUCY1B1, ACACB, YBX3, GUCY1A1, FOXN4, LAPTM4A, MAGOHB, GDF7, QSOX2, ERBB3, KCTD10
Column: Supplementaryfile2.xlsx-Table_S5-Unnamed_5

Paper: PMC12234571
